Gene lists read by software from the paper's tables and supplementary files (Rummagene). Names were converted to human gene symbols, whatever the organism studied; row order is not kept.

Genes (30): ACAT2, BIN2, BTN3A3, CASKIN2, ERVFRD-1, FOXK1, HBE1, HBG1, HBG2, HBM, HMBS, KRT72, MRC2, NOP10, PADI3, PIP4K2B, PKLR, PSAT1, PTGIS, RABGAP1L, SERPINB5, SH3BP4, SIGLEC6, SLC2A3, SLC46A1, SMIM1, SPI1, TMC4, UBE2O, YOD1
Column: 12884_2024_Article_6730.nxml-Table_1-Gene_name

Genes (30): BLOC1S1, CAMSAP2, COL5A3, COQ6, EGFL7, EVA1A, F7, GH2, GPLD1, GPR173, HSPA13, KRT84, LIFR, MBD2, MLST8, MYH7, PPP3CC, PPTC7, RASAL2, RIOX2, RIPK2, RYBP, SDC1, SLC13A3, SMARCB1, SP9, SULT2B1, TAOK1, TSFM, TTC9C
Column: 12884_2024_Article_6730.nxml-Table_2-Gene_name

Paper: PMC11317000
